Source: Rummagene, which extracts columns of genes from supplementary tables. Genes are given as human symbols even where the study used another organism, and not in the table's order.

Genes (9): CCL20, GAPDH, IL15, IL22RA1, IL22RA2, IL7, MR1, S100A8, S100A9
Column: pone.0111375.pdf-2-Genes

Paper: PMC4213028
